Source: Rummagene, which extracts columns of genes from supplementary tables. Genes are given as human symbols even where the study used another organism, and not in the table's order.

Genes (47): ICAM1, TYR, DPP4, MPO, VEGFA, MGAM, OLR1, GSTM1, IL2, HMOX1, CCND1, TNF, IGF2, CYP3A4, NR1I2, NR1I3, IL10, INSR, SPP1, INS, COL1A1, RUNX2, CAT, MAPK1, SLPI, MAPK14, E2F1, CD40LG, CDKN1A, ACHE, CRP, IRF1, MAPK8, CTSD, ALB, LDLR, ESR1, IGFBP3, SELE, PGR, EGFR, CYP1A2, MAPK3, DRD2, IL6, AR, IL4
Column: main.nxml--Gene_symbols
Caption: some typical inflammation cytokines (factors) relevant to osteoporosis were screened out and listed in **Table 3**  Function of inflammation factors (cytokines) in bone-immune systemIL-6IL-4TGF-βIL-1IL-10IFN-γTNF-αCD40LIL-2JUN (transcription factor AP-1)RUNX2OPNCALMCRPPPARγ

Genes (9): IL6, CD40LG, IL1B, IL2, IL4, CRP, SPP1, RUNX2, IL10
Column: main.nxml--Factors

Paper: PMC9476722
